Paper: PMC5217451
Source: Rummagene, which extracts columns of genes from supplementary tables. Genes are given as human symbols even where the study used another organism, and not in the table's order.

Column: 12931_2016_Article_486.nxml--Gene_symbol
Caption: 1508 genes that differed in expression between the two groups (fold change >2; Fig. **4**)  Top 10 dysregulated mRNAs in COPD patients compared with smokers without COPDUpregulationCD177MUC17IL1R2SARDHEGR3AREGSLC6A2TMEM167AKCNJ15FCHO1DownregulationIL1AIL6CXCL10TNFCCL20CCL4CCL3L3C9orf7IL1RNRNF19B
Genes (20): SLC6A2, MUC17, CCL20, IL1A, KCNJ15, CCL3L3, EGR3, IL6, FCHO1, IL1R2, CCL4, TMEM167A, IL1RN, CD177, CXCL10, CACFD1, RNF19B, SARDH, TNF, AREG
